Paper: PMC10060823
Gene lists read by software from the paper's tables and supplementary files (Rummagene). Names were converted to human gene symbols, whatever the organism studied; row order is not kept.

Column: fncel-17-1086895.pdf-1-RAB
Genes (17): RAB5A RAB13 RAB10 RAB39A RAB1A RAB35 RAB26 RAB33B RAB1B RAB39B RAB32 RAB37 RAB9A RAB8A RAB24 RAB8B RAB4A
